Paper: PMC7596700
Gene lists read by software from the paper's tables and supplementary files (Rummagene). Names were converted to human gene symbols, whatever the organism studied; row order is not kept.

Column: 41598_2020_75498_MOESM2_ESM.txt--D1
Caption: and 86 sequences from18S rDNA and NADH respectively, representing all specimens (Supplementary Data File **2**)  Supplementary Information 2
Genes (35): BAG6, C12orf57, C2, C3, C5, C6, C6orf47, C7, CD80, CENPX, DIO2, DIO3, ELSPBP1, ENPP3, F10, F11, F12, F2, F3, F5, F7, F8, F9, GPANK1, HMX1, HSPB8, MSH5, PLEKHM1, PRB3, RLN2, SEMA4D, TWF1, UBA7, USE1, WHR1
